Paper: PMC5555681
Source: Rummagene, which extracts columns of genes from supplementary tables. Genes are given as human symbols even where the study used another organism, and not in the table's order.

Column: pone.0177475.s002.xlsx-Signatures_Cancer_Data_set_-_Ta-PGS
Caption: list of genes selected by all the feature selection procedures tested are reported in **S2 File**  Lists of genes selected by the different feature selection procedures for the cancer data sets.(XLSX)  Click here for additional data file
Genes (24): ESAM GPM6A CLIC5 SASH1 GOLM1 AMOTL1 IGSF10 FUT2 CA4 TNNC1 ADIRF MYZAP FAM107A EFNA4 ANOS1 FGD5 ARRB1 ENTREP1 EMP2 TEK AGER DAP BDNF GPIHBP1

Column: pone.0177475.s002.xlsx-Signatures_Cancer_Data_set_-_Ta-Boosting
Genes (12): CA4 KANK3 RTKN2 COL10A1 COL11A1 SGCG SPOCK2 HS6ST2 NCKAP5 SPINK1 GRK5 AGER

Column: pone.0177475.s002.xlsx-Signatures_Cancer_Data_set_-_Ta-Elasticnet
Genes (11): SPOCK2 EFNA4 AGER KANK3 NCKAP5 RTKN2 GOLM1 COL10A1 CA4 SGCG GRK5

Column: pone.0177475.s002.xlsx-Signatures_Cancer_Data_set_-_Ta-f_test; pone.0177475.s002.xlsx-Signatures_Cancer_Data_set_-_Ta-Limma; pone.0177475.s002.xlsx-Signatures_Cancer_Data_set_-_Ta-t_test; pone.0177475.s002.xlsx-Signatures_Cancer_Data_set_-_Ta-Welch
Genes (17): GPIHBP1 HIGD1B SGCG FRMD3 GRK5 GOLM1 SPOCK2 NCKAP5 COL10A1 AGER SPTBN1 CCBE1 RTKN2 KANK3 GPM6A CA4 ACVRL1

Column: pone.0177475.s002.xlsx-Signatures_Cancer_Data_set_-_Ta-Golub
Genes (15): SOSTDC1 FIBIN CA4 GPM6A GCNT3 SPINK1 SPP1 IGSF10 EDNRB COL10A1 MMP12 MMP1 AGER TNNC1 CST1

Column: pone.0177475.s002.xlsx-Signatures_Cancer_Data_set_-_Ta-Kruskal; pone.0177475.s002.xlsx-Signatures_Cancer_Data_set_-_Ta-Lasso
Genes (25): ACVRL1 KANK3 ARHGAP31 GOLM1 EFNA4 GGCT DENND3 COL11A1 RTKN2 COL10A1 AGER TAL1 VSIR IGSF10 ROBO4 MMP11 RASIP1 FUT2 ARRB1 GRK5 TNNC1 SGCG SPOCK2 TMED3 GCNT3

Column: pone.0177475.s002.xlsx-Signatures_Cancer_Data_set_-_Ta-rf
Genes (41): CA4 TNNC1 ARHGEF26 SH3GL3 RTKN2 RGCC AMOTL1 QKI FUT2 CCDC85A TOX3 SGCG EFNA4 H2BC5 MMP11 BDNF CASKIN2 SPOCK2 TMED3 KL CLIC5 GOLM1 CCM2L IGSF10 SPTBN1 JCAD SERTM1 FRMD3 COL11A1 COL10A1 DPP6 FXYD6 GPM6A GRK5 PTPRB KANK3 EMP2 HSPA12B AGER ACVRL1 RMI2

Column: pone.0177475.s002.xlsx-Signatures_Cancer_Data_set_-_Ta-Rfe
Genes (21): ITGBL1 LRRC31 UPK3B GCNT3 PROM1 SFRP4 CST1 GRB14 GREM1 COL11A1 CTHRC1 CLEC5A COL10A1 SULF1 LGSN FNDC1 MMP12 SPINK1 ZBED2 ST6GALNAC1 COMP

Column: pone.0177475.s002.xlsx-Signatures_Cancer_Data_set_-_Ta-Wilcox
Genes (18): FRMD3 FUT2 TAL1 ACVRL1 KANK3 SPOCK2 GPM6A GRK5 RTKN2 AGER NCKAP5 RASIP1 GOLM1 COL10A1 EFNA4 ROBO4 SGCG CA4

Column: pone.0177475.s001.xlsx-Signatures_Vaccine_Data_Set_-_S-PGS
Caption: list of genes selected by all the feature selection procedures tested are reported in **S1 File**  Lists of genes selected by the different feature selection procedures for the vaccine data sets.(XLSX)  Click here for additional data file
Genes (17): GCNT3 STMN2 CEACAM8 ZNF28 SGCG STBD1 SYT6 THBS4 SUGCT SFRP4 COMP SPATA31F1 UPK3B ZBED2 LGI3 RTKN2 COL10A1

Column: pone.0177475.s001.xlsx-Signatures_Vaccine_Data_Set_-_S-MRMD
Genes (32): PEA15 SOD2 SPHK2 SOCS2 RSL24D1 SCARF1 TRIM52 CSF1R NCOA3 GNA15 LPAR1 LDLR RTN3 HPCAL4 SGSM2 PLAGL2 BCAS2 SIRT4 PROC MRPS6 GLIPR1 ITPRIPL2 SERGEF IL10RA PRPF38B RILPL1 DNAJA3 USP45 NOD1 SLC26A11 SPATS2L CXCL9

Column: pone.0177475.s001.xlsx-Signatures_Vaccine_Data_Set_-_S-Boosting
Genes (27): POLR1C CBFA2T2 DHFR2 THEM4 VPS13A TGDS RALGPS2 CDKN2C AFAP1L2 CAPNS2 CYCS KIF27 ANKRD20A1 LIMS2 FANCL PPP2R5D TTF1 NLE1 CCL28 C1QA SLC29A2 PDE9A ZNF615 SLX1B OBSCN DENND11 LARP1

Column: pone.0177475.s001.xlsx-Signatures_Vaccine_Data_Set_-_S-Elasticnet
Genes (23): CCL28 TGDS CBFA2T2 POLR1C AFAP1L2 ANKRD20A1 TP53BP2 DHFR2 FANCL THEM4 CYCS NLE1 CAPNS2 DENND11 TFIP11 VPS13A ZNF615 KIF27 LARP1 ZNF683 SHLD2 SLC29A2 RALGPS2

Column: pone.0177475.s001.xlsx-Signatures_Vaccine_Data_Set_-_S-f_test; pone.0177475.s001.xlsx-Signatures_Vaccine_Data_Set_-_S-Limma; pone.0177475.s001.xlsx-Signatures_Vaccine_Data_Set_-_S-t_test
Genes (34): ZNF615 ELP2 CFP TGDS H2AC20 TMED10 LIMS2 RNF144A CBFA2T2 CYCS PSG3 UBA5 ANKRD20A1 VEZT S1PR4 PUM2 TTC14 DENND11 SLC29A2 PSTPIP1 REV1 WDR36 HP CLOCK TFIP11 TRIM23 SCARB2 RIPK3 DNAJC27 CHRNA2 DDX21 ANAPC4 ABCE1 ZNF683

Column: pone.0177475.s001.xlsx-Signatures_Vaccine_Data_Set_-_S-Golub
Genes (31): ACAP1 NT5C3A H2AC20 CBR3 NOL10 GALC RNF144A TFIP11 CLOCK RNF114 IL4R NMI DDX21 SLC16A10 TFE3 EIF3E PSTPIP1 PUM2 S1PR4 TMED10 DDX5 ABCE1 CFP ZNF683 NCOA7 RIPK3 HP TGDS DNAJC27 EEF1A1 ANAPC4

Column: pone.0177475.s001.xlsx-Signatures_Vaccine_Data_Set_-_S-Kruskal; pone.0177475.s001.xlsx-Signatures_Vaccine_Data_Set_-_S-Wilcox
Genes (34): DDX21 DNAJC27 TFIP11 NCOA7 CBFA2T2 IL4R ABCE1 CYCS TTC14 WDR36 LTBR RNF114 TSPO VEZT CFP ANKRD20A1 SLC29A2 THEM4 FXR1 CAPNS2 ZNF615 ZNF683 PUM2 RIPK3 TGDS SCARB2 PSG3 TRIM23 DENND11 PSTPIP1 HP TFE3 REV1 S1PR4

Column: pone.0177475.s001.xlsx-Signatures_Vaccine_Data_Set_-_S-Lasso
Genes (26): RALGPS2 CBFA2T2 FANCL THEM4 PPP2R5D VPS13A SHLD2 TP53BP2 POLR1C CDKN2C KIF27 ANKRD36B LARP1 ZNF683 TFIP11 SLC29A2 CAPNS2 DENND11 TGDS ANKRD20A1 ZNF615 AFAP1L2 CCL28 TRIM6 DHFR2 PDE9A

Column: pone.0177475.s001.xlsx-Signatures_Vaccine_Data_Set_-_S-rf
Genes (50): ORAI1 THEM4 ZBTB14 FNBP4 EPRS1 ASPHD2 TGDS NECAB2 PHB2 NR3C2 TRAM1 CFP LTBR LRATD2 OTUD6B FBLN5 TMCC3 PTPA REV1 WDR36 TMEM42 CASP10 CCL28 TSPYL1 PCM1 ZNF615 FBXO5 RNF114 TDP1 VPS13A DDX5 ANKRD20A1 ENO2 ZNF544 TFE3 DDX21 SETDB1 ELP2 PSG3 DEFB108B PCBD2 INO80C CYCS ZFAND2B DFFB LILRB4 PPP1R13B PNPO NCOA3 MRPS26

Column: pone.0177475.s001.xlsx-Signatures_Vaccine_Data_Set_-_S-Rfe
Genes (20): NCF1 NMI ZBP1 ANKRD22 FCRLA VCAN H4C3 RPL26 GZMB ZNF683 RPL21 RPL31 PHB2 WARS1 TGDS H2AC20 DDIT4 RSAD2 CXCL10 STAT1

Column: pone.0177475.s001.xlsx-Signatures_Vaccine_Data_Set_-_S-Welch
Genes (37): ZNF683 ZNF239 ELP2 CCL28 SLC16A10 IL4R PSTPIP1 TFIP11 DDX21 PSG3 TGDS REV1 MRPL39 RIPK3 ANAPC4 DNAJC27 WDR75 CLOCK CYCS WDR36 CAPNS2 NARS2 VEZT DENND11 CHRNA2 TTC14 ABCE1 ZNF615 THEM4 TFE3 CBFA2T2 CFP CBR3 TRIM23 RNF114 PUM2 ANKRD20A1
